Paper: PMC4451120
Source: Rummagene, which extracts columns of genes from supplementary tables. Genes are given as human symbols even where the study used another organism, and not in the table's order.

Column: MEHD-26-28480.pdf-14-Unnamed_0
Genes (5): BRF1, CYP4V2, NEB, PKN1, SAV1
